Paper: PMC4864961
Gene lists read by software from the paper's tables and supplementary files (Rummagene). Names were converted to human gene symbols, whatever the organism studied; row order is not kept.

Column: djv394.nxml--Gene
Caption: following treatment with oxaliplatin or combination with cetuximab in SW48 cells are given in **Table 1**  Differentially expressed genes in oxaliplatin or oxaliplatin and cetuximab treatment groups as assessed by RT-PCR oxidative stress array analysis*AOX1CCL5NCF1DUOX2DUSP1GPX7GSTZ1GTF2IMSRANCF2OXR1IPCEF1PRDX5DHCR24PXDNL
Genes (15): DUSP1, DHCR24, GPX7, PRDX5, NCF2, PXDNL, MSRA, GSTZ1, AOX1, OXR1, NCF1, IPCEF1, GTF2I, CCL5, DUOX2
